Paper: PMC11065882
Source: Rummagene, which extracts columns of genes from supplementary tables. Genes are given as human symbols even where the study used another organism, and not in the table's order.

Column: 41598_2024_Article_60859.nxml-Table_1-Gene_name; 41598_2024_Article_60859.nxml-Table_2-Target_protein_name
Genes (8): AKT1 CCND1 HSP90AA1 JUN PIK3R1 RELA SRC TP53
